Paper: PMC5482890
Source: Rummagene, which extracts columns of genes from supplementary tables. Genes are given as human symbols even where the study used another organism, and not in the table's order.

Column: 41598_2017_Article_816.nxml--Marker
Caption: adults26, 30. The expression of 13 different antigens was evaluated in all articles (Table **4**)  Basic features of each antigen analyzed on this systematic review and meta-analysisCD82CD87CD93CD135CXCR4CD133CD262CD263CD120aILT3hMICLCD90CD96
Genes (10): CD82 LILRB4 PROM1 PLAUR TNFRSF1A THY1 CXCR4 CD96 FLT3 CD93

Column: 41598_2017_Article_816.nxml--Antigen
Genes (6): FLT3 THY1 LILRB4 PROM1 PLAUR TNFRSF10C
